Paper: PMC4981784
Source: Rummagene, which extracts columns of genes from supplementary tables. Genes are given as human symbols even where the study used another organism, and not in the table's order.

Column: supp_JCO.2016.66.6487_DS_2016.666487.xlsx-SNV_Indels-Gene_ID
Caption: Data Supplement
Genes (253): KDM5C, IRS2, TSHR, PALB2, GREM1, MCL1, BTK, ERCC4, ABL1, NSD1, GRIN2A, MET, RECQL4, SPEN, CARD11, FOXP1, MED12, ATR, AKT3, IDH1, E2F3, NOTCH1, NOTCH2, AXL, RAD51, CTCF, SMARCD1, DICER1, KRAS, AXIN2, PIK3R1, KMT2C, TP53, CREBBP, TGFBR1, MAP3K13, PHOX2B, PTPRT, MAP2K4, H2BC5, FGFR2, FOXL2, IL7R, JAK1, DAXX, MYCN, MDM2, ARID1A, HNF1A, STAG2, PTPRD, CDH1, NTRK3, PLK2, FGFR3, MAX, TOP1, CDC73, B2M, PIM1, NBN, RICTOR, DNMT1, GNAS, PAK5, NTRK1, CCND3, CDK4, ROS1, JAK2, PTCH1, EPHB1, CIC, SOX17, NF2, FGFR1, MEF2B, BRCA2, BAP1, EGFR, COP1, CTNNB1, SDHA, FUBP1, SMARCA4, PIK3C2G, CHEK1, SDHAF2, EP300, IGF2, ABRAXAS1, DNMT3B, BRIP1, ARID1B, CBL, CRKL, FLT1, MDC1, SMAD4, PIK3CG, POLE, SUZ12, GATA2, SF3B1, PIK3C3, PARP1, PIK3CD, KDR, IGF1R, PRKN, NKX2-1, PDGFRA, FLT4, SDHC, GATA1, PIK3CA, FGF19, IGF1, RB1, XPO1, MUTYH, INSR, TIMM8B, BMPR1A, YAP1, RFFL, MRE11, MYC, ERCC2, TRAF7, ARID2, GSK3B, ERCC3, TERT, FOXA1, GNAQ, NOTCH4, JAK3, ETV6, CBFB, MEN1, CSF1R, MAP3K1, PMS1, NF1, RBM10, FGFR4, KDM6A, IKZF1, ATRX, RAD50, ERBB2, DNMT3A, PTEN, BCOR, IRF4, SDHB, BLM, VTCN1, AXIN1, KMT2D, KDM5A, ARID5B, SETD2, JUN, RAD51B, WT1, NOTCH3, NKX3-1, SHQ1, FAT1, BRD4, MPL, MSH6, RET, ERBB3, BBC3, SMO, H1-2, ASXL2, TNFAIP3, TET1, ESR1, TET2, PTPRS, PPP2R1A, FH, EPHA5, INPP4A, PRDM1, AMER1, TSC1, CD79B, ATM, LATS2, ASXL1, EPHA3, FANCA, ERG, DOT1L, EZH2, PDGFRB, RASA1, CDKN2A, BRAF, TSC2, SMAD2, PIK3R3, BRCA1, CD276, DIS3, CCND2, PNRC1, RAD54L, PAK1, MYOD1, MITF, RPTOR, REL, ARAF, NCOR1, NRAS, LATS1, PMS2, MSH2, KEAP1, BCL6, MAP2K2, FBXW7, INSRR, ALK, CDK12, PIK3R2, STK11, BARD1, XIAP, ERBB4, AR, SYK, MLH1, MTOR, IL10, ETV1, INPP4B, GATA3, KMT2A, IRS1, SMARCB1, RAD52, MDM4, APC, SRC, PBRM1

Column: supp_JCO.2016.66.6487_DS_2016.666487.xlsx-Copy_Number_Variants-Gene
Caption: Data Supplement
Genes (84): DOT1L, PIK3R2, CDK12, SMAD2, CCNE1, RAC1, MEF2B, AKT2, PDGFRA, PIK3C2G, MAP2K4, ERBB2, FGF19, FOXA1, YES1, BAP1, GNAQ, SMAD4, EGFR, AURKB, ETV1, RB1, CTLA4, RIT1, FGFR4, MYC, CREBBP, PAK1, BCL2, DDR2, NSD1, PNRC1, CARD11, CDKN1B, CDK4, KIT, ALOX12B, SOX17, MCL1, MYCN, FGFR1, SOCS1, EPHA5, PMS2, H3-5, IKZF1, PMAIP1, ERCC4, PIK3C3, CDKN2B, GNA11, BLM, NF1, CDKN2A, JAK3, CCND2, EED, KRAS, KDM5A, AURKA, FLCN, PRKAR1A, AXL, RARA, PBRM1, NKX2-1, GATA3, FGF3, NCOR1, ETV6, RAD52, KDR, NTRK1, FGF4, FGFR2, GNAS, CCND1, TP53, JUN, NKX3-1, CDK6, SUZ12, PTEN, SDHC
